Paper: PMC11033247
Source: Rummagene, which extracts columns of genes from supplementary tables. Genes are given as human symbols even where the study used another organism, and not in the table's order.

Column: 18_2024_5215_MOESM1_ESM.docx-1-Gene
Genes (13): SMAD3 ANGPTL4 ENO2 LDHA ALDOA SMAD2 ENO1 PDK1 PGK1 ACTB HK2 PKM SLC2A1
